Paper: PMC9250527
Gene lists read by software from the paper's tables and supplementary files (Rummagene). Names were converted to human gene symbols, whatever the organism studied; row order is not kept.

Column: 41598_2022_Article_15549.nxml--Gene
Caption: test (MAF in patients 0.0 vs. 0.02 in controls, p = 0.04. FDRadj.pval > 0.0**5**)  Analysis of the association of rare variants in the five genes included in the studyTNFSF13BTNFSF13TNFRSF13BTNFRSF13CTNFRSF17
Genes (5): TNFRSF13B, TNFRSF13C, TNFRSF17, TNFSF13, TNFSF13B
